Paper: PMC3859444
Gene lists read by software from the paper's tables and supplementary files (Rummagene). Names were converted to human gene symbols, whatever the organism studied; row order is not kept.

Column: v1.xml-TABLE_1-Receptor
Genes (6): P2RX1 P2RX2 P2RX3 P2RX4 P2RX5 P2RX7
